Source: Rummagene, which extracts columns of genes from supplementary tables. Genes are given as human symbols even where the study used another organism, and not in the table's order.

Genes (14): CALB2, CHODL, CHRM3, DSC2, ELAC1, HORMAD1, ITGB8, ODF2L, PAQR3, PLEKHG4, PTEN, SPSB1, TFCP2L1, UGT8
Column: pone.0004544.s003.xls-E2F-ER_analyses-Unnamed_1
Caption: cancer (empirical P values<0.001) (results of the analyses of this signature are detailed in **Table S2**)  (0.03 MB XLS)  Click here for additional data file

Genes (9): C21orf91, CALB2, CDH3, ELAC1, FERMT1, ITGB8, SPSB1, TFCP2L1, UGT8
Column: pone.0004544.s003.xls-E2F-ER_analyses-Unnamed_3
Caption: cancer (empirical P values<0.001) (results of the analyses of this signature are detailed in **Table S2**)  (0.03 MB XLS)  Click here for additional data file

Paper: PMC2642727
